Paper: PMC9128546
Source: Rummagene, which extracts columns of genes from supplementary tables. Genes are given as human symbols even where the study used another organism, and not in the table's order.

Column: DataSheet_1.docx-2-gene_name
Caption: sample availability and size, LN and PBMC samples from an independent, but semi-overlapping cohort (**Tables S1, S5**)  Click here for additional data file
Genes (86): ABCC1, ACOT7, AK9, ANTXR2, ARHGAP11A, ASPM, ATAD5, BLOC1S4, CA8, CCL5, CD79A, CENPF, CGAS, CNIH3, CPXM1, CST7, CXCR3, CXCR6, CXXC5, DIRAS2, DNAAF9, DUSP1, EDN3, ETV7, F13A1, F2RL2, FAM111B, FAM3B, FCRL3, GBP1, GLIPR2, GNAQ, GPR171, GPRIN3, GSTA4, H1-3, H1-4, H1-5, H2AC12, H2AC17, HEY1, ID3, IFNG, IFNGR2, IL10, IRF8, ITGB7, KNL1, LRP3, MCM2, MKI67, NELL2, NOD2, NRIP2, PDE4B, PKMYT1, PODXL2, PON2, PRR11, PTPN14, PVALB, RAI2, RINL, RNASE6, RNF130, RNF157, SAMHD1, SH3RF3, SLC25A43, SLC7A10, SMPD3, SORL1, ST14, TAF15, TEAD1, TEDC2, TROAP, TSR3, TTC28, U2AF2, UHRF1, ZCCHC12, ZNF407, ZNF683, ZNF747, ZWINT
